Paper: PMC7376922
Source: Rummagene, which extracts columns of genes from supplementary tables. Genes are given as human symbols even where the study used another organism, and not in the table's order.

Column: 12987_2020_Article_209.nxml--Receptors_proteins
Caption: BMVs and the whole brain of human and mouse were compared across species (Table **3**)  Expression levels of genes encoding RMT receptors in isolated human and mouse brain microvessels (BMV) and whole brain tissues [RNAseq normalized for transcript per million (TPM); Mean ± SD]TFRCINSRIGF1RIGF2RLRP1LDLRLRP8 (ApoER2)CDC50A/TMEM30ASLC2A1/GLUT1SLC3A2/CD98hcLEPR/leptin receptorGAPDHS100BTUBB4A
Genes (9): GAPDH, IGF1R, IGF2R, INSR, LDLR, LRP1, S100B, TFRC, TUBB4A
